Paper: PMC6405045
Source: Rummagene, which extracts columns of genes from supplementary tables. Genes are given as human symbols even where the study used another organism, and not in the table's order.

Column: pntd.0007152.s008.xlsx-Sheet1-Regulatory_Macrophage_markers_upregulated_in_DCL_vs_LCL
Caption: to LPS-stimulation, 90 of which showed significantly higher expression in DCL compared to LCL (**S4 Table**)  Regulatory macrophage markers upregulated in DCL vs LCL.Log2 fold-changes of regulatory macrophage markers in LCL and DCL compared to healthy and each other.(XLSX)  Click here for additional data file
Genes (84): ABCB5, ACSM5, ADRB2, AKR1C3, ATP6V0D2, BAMBI, CALCOCO1, CCL24, CEP70, CEP83, CKB, CNIH3, CRMP1, CSRP2, DAB2, DCSTAMP, DHRS9, DIRAS1, DNAAF11, ENO2, FAIM, FCRLB, FHAD1, GLA, GSDME, HEY1, HS3ST2, HTRA4, ID1, IFITM10, IL36R, IRF4, ITGAX, JAKMIP2, KCTD7, LONRF3, LPL, LYSET, MMP19, MNMIP1, MRPS6, NEU4, NOPCHAP1, OLR1, PAPLN, PDK1, PI4K2A, PNPLA3, POLR1C, PPARG, PSCA, PTGR1, RASGRP3, SDC2, SDS, SLAMF9, SLC19A2, SLC22A1, SLC25A34, SLC26A11, SLC28A3, SOX13, SPP1, SPTBN4, ST18, ST3GAL6, SULT1C2, SYTL4, TBC1D8, TENT5C, TEX14, TFCP2L1, TM4SF19, TMEM255A, TMEM26, TMEM273, TMEM51, TMEM52B, TPRG1, TSPYL2, VNN1, WDR27, WNT2B, ZNF589

Column: pntd.0007152.s008.xlsx-Sheet1-Unnamed_1
Genes (84): ABCB5, ACSM5, ADRB2, AKR1C3, ATP6V0D2, BAMBI, CALCOCO1, CCL24, CEP70, CEP83, CKB, CNIH3, CRMP1, CSRP2, DAB2, DCSTAMP, DHRS9, DIRAS1, DNAAF11, ENO2, FAIM, FCRLB, FHAD1, GLA, GSDME, HEY1, HS3ST2, HTRA4, IFITM10, IL36R, IRF4, ITGAX, JAKMIP2, KCTD7, LONRF3, LPL, LYSET, MMP19, MNMIP1, MRPS6, NEU4, NOPCHAP1, OLR1, PAPLN, PDK1, PI4K2A, PNPLA3, POLR1C, PPARG, PSCA, PTGR1, RASGRP3, SDC2, SDS, SLAMF9, SLC19A2, SLC22A1, SLC25A34, SLC26A11, SLC28A3, SOX13, SPP1, SPTBN4, ST18, ST3GAL6, SULT1C2, SYTL4, TBC1D7, TBC1D8, TENT5C, TEX14, TFCP2L1, TM4SF19, TMEM255A, TMEM26, TMEM273, TMEM51, TMEM52B, TPRG1, TSPYL2, VNN1, WDR27, WNT2B, ZNF589

Column: pntd.0007152.s007.xlsx-Sheet1-M1_Markers_downregulated_in_DCL_vs_LCL
Caption: those 271, more than half (146) were significantly downregulated in DCL relative to LCL (**S3 Table**)  M1 Markers downregulated in DCL vs. LCL.Log2 fold-changes of M1 markers in LCL and DCL compared to healthy and each other.(XLSX)  Click here for additional data file
Genes (139): ABHD8, AKAP11, AKT1S1, APAF1, APOBEC3A, APOL3, APOL4, ASAP2, ASB16, ASCL2, BBC3, BCL2L14, BCL9L, BRD3, BRIP1, CALHM6, CASP5, CCL8, CD38, CD80, CDC42EP2, CFB, CH25H, CHIC1, CIITA, CIMAP1B, CLEC4D, CLEC4E, CLEC6A, COL1A1, CSF2RB, CSK, CXCL10, CXCL11, CXCL9, EBI3, EDARADD, ENTPD5, ENTREP3, ETV7, EVI5L, FAM135A, FOXN2, FOXRED2, FSCN1, FZD2, GAS2L1, GBP1, GBP5, GCNT1, GNB4, GP1BA, GPR141, GRIN2D, GRIN3A, GUCY1A1, HS3ST3A1, HS3ST3B1, ID1, IDO1, IDO2, IKZF1, IKZF2, IL1RAP, IL31RA, IL32, IL4I1, IL6, INCENP, JAK2, JUND, KCNJ2, KRABD2, LAG3, LILRA1, LRRC3, LYN, MMP25, MUC1, MVB12B, MYO1G, MYPOP, NAGS, NFIX, NTN1, OSBPL5, P2RY6, PAQR4, PIK3AP1, PLAC8, PLEKHA4, PRICKLE3, PRMT2IP, PRRG4, PSTPIP2, PTCHD4, PTPRC, RAB39A, RIN1, SCG3, SDC3, SIPA1, SLC39A8, SLC43A2, SLFN12, SLX4, SP4, SPI1, SPN, STK17B, SYNPO, TBC1D16, TBC1D17, TIFAB, TLR8, TMED8, TMEM102, TMEM171, TMPO, TNFAIP6, TNFRSF4, TNFSF13B, TNFSF15, TOP2A, TSSK4, TYMP, USP6NL, VAMP5, VCAN, ZC3H12D, ZNF253, ZNF296, ZNF354C, ZNF467, ZNF500, ZNF503, ZNF512B, ZNF517, ZNF699

Column: pntd.0007152.s007.xlsx-Sheet1-Unnamed_1
Genes (140): ABHD8, AKAP11, AKT1S1, APAF1, APOBEC3A, APOL3, APOL4, ARHGAP11B, ASAP2, ASB16, ASCL2, BBC3, BCL2L14, BCL9L, BRD3, BRIP1, CALHM6, CASP5, CCL8, CD38, CD80, CDC42EP2, CFB, CH25H, CHIC1, CIITA, CIMAP1B, CLEC4D, CLEC4E, CLEC6A, COL1A1, CSF2RB, CSK, CXCL10, CXCL11, CXCL9, EBI3, EDARADD, ENTPD5, ENTREP3, ETV7, EVI5L, FAM135A, FOXN2, FOXRED2, FSCN1, FZD2, GAS2L1, GBP1, GBP5, GCNT1, GNB4, GP1BA, GPR141, GRIN2D, GRIN3A, GUCY1A1, HS3ST3A1, HS3ST3B1, IDO1, IDO2, IKZF1, IKZF2, IL1RAP, IL31RA, IL32, IL4I1, IL6, INCENP, JAK2, JUND, KCNJ2, KRABD2, LAG3, LILRA1, LRRC3, LYN, MMP25, MUC1, MVB12B, MYO1G, MYPOP, NAGS, NBL1, NFIX, NTN1, OSBPL5, P2RY6, PAQR4, PIK3AP1, PLAC8, PLEKHA4, PRICKLE3, PRMT2IP, PRRG4, PSTPIP2, PTCHD4, PTPRC, RAB39A, RIN1, SCG3, SDC3, SIPA1, SLC39A8, SLC43A2, SLFN12, SLX4, SP4, SPI1, SPN, STK17B, SYNPO, TBC1D16, TBC1D17, TIFAB, TLR8, TMED8, TMEM102, TMEM171, TMPO, TNFAIP6, TNFRSF4, TNFSF13B, TNFSF15, TOP2A, TSSK4, TYMP, USP6NL, VAMP5, VCAN, ZC3H12D, ZNF253, ZNF296, ZNF354C, ZNF467, ZNF500, ZNF503, ZNF512B, ZNF517, ZNF699
